Paper: PMC8893058
Source: Rummagene, which extracts columns of genes from supplementary tables. Genes are given as human symbols even where the study used another organism, and not in the table's order.

Column: 12906_2022_Article_3523.nxml--Targets
Caption: The hubs namely quercetin, isorhamnetin and kaempferol, with above-average values for degree (> **2**)  Details of Selected Hub TargetsVEGFAMAPK1TNFTP53MAPK8CASP3MAPK14
Genes (7): MAPK1, CASP3, TNF, VEGFA, MAPK14, MAPK8, TP53
